Source: Rummagene, which extracts columns of genes from supplementary tables. Genes are given as human symbols even where the study used another organism, and not in the table's order.

Genes (7): DUSP22 GPATCH3 KIR2DL4 LAT2 PGM1 PSMD7 TNF
Column: Data_Sheet_1.xlsx-S6-Unnamed_760
Caption: = 125 and GSE57495 (n = 63), were utilized as the external validation cohorts (**Supplementary Table S1**)  Click here for additional data file

Genes (7): KIR2DS1 NSD2 PHB1 PSMB7 PSMD8 SEC14L1 TNFAIP3
Column: Data_Sheet_1.xlsx-S6-Unnamed_761
Caption: = 125 and GSE57495 (n = 63), were utilized as the external validation cohorts (**Supplementary Table S1**)  Click here for additional data file

Genes (7): C1QC KIR3DL1 NOD2 PSMB8 RTN4 SERPINA1 WNT5A
Column: Data_Sheet_1.xlsx-S6-Unnamed_762
Caption: = 125 and GSE57495 (n = 63), were utilized as the external validation cohorts (**Supplementary Table S1**)  Click here for additional data file

Genes (7): IFIH1 KIR3DL2 PSMB9 PSMD9 SERPINB6 TOP2A XBP1
Column: Data_Sheet_1.xlsx-S6-Unnamed_763
Caption: = 125 and GSE57495 (n = 63), were utilized as the external validation cohorts (**Supplementary Table S1**)  Click here for additional data file

Genes (7): ATP6V0C CARD9 KIT PSMB10 PSMD10 TP53BP1 XRCC5
Column: Data_Sheet_1.xlsx-S6-Unnamed_764
Caption: = 125 and GSE57495 (n = 63), were utilized as the external validation cohorts (**Supplementary Table S1**)  Click here for additional data file

Genes (7): CTNNBIP1 KLRB1 PELI1 SERPINB9 SFPQ TP73 YES1
Column: Data_Sheet_1.xlsx-S6-Unnamed_765
Caption: = 125 and GSE57495 (n = 63), were utilized as the external validation cohorts (**Supplementary Table S1**)  Click here for additional data file

Genes (7): KLRC1 PSMC1 PSMD11 SERPINB10 SFTPD TPD52 ZAP70
Column: Data_Sheet_1.xlsx-S6-Unnamed_766
Caption: = 125 and GSE57495 (n = 63), were utilized as the external validation cohorts (**Supplementary Table S1**)  Click here for additional data file

Genes (7): CACNA1F DEFB131A KLRD1 PIGR PSMC2 PSMD12 TPO
Column: Data_Sheet_1.xlsx-S6-Unnamed_767
Caption: = 125 and GSE57495 (n = 63), were utilized as the external validation cohorts (**Supplementary Table S1**)  Click here for additional data file

Genes (7): ARG1 CLEC7A PIK3CA PSMC3 SLC39A10 TRAF6 ZP3
Column: Data_Sheet_1.xlsx-S6-Unnamed_768
Caption: = 125 and GSE57495 (n = 63), were utilized as the external validation cohorts (**Supplementary Table S1**)  Click here for additional data file

Genes (7): ARG2 CACNB3 PIK3CB PLA2G2F PSMC4 PSMD13 TRPM2
Column: Data_Sheet_1.xlsx-S6-Unnamed_769
Caption: = 125 and GSE57495 (n = 63), were utilized as the external validation cohorts (**Supplementary Table S1**)  Click here for additional data file

Genes (7): FZD5 KRAS PIK3CD PSMC5 PSME1 SHMT2 TSC1
Column: Data_Sheet_1.xlsx-S6-Unnamed_770
Caption: = 125 and GSE57495 (n = 63), were utilized as the external validation cohorts (**Supplementary Table S1**)  Click here for additional data file

Genes (7): KRT1 MAPKAPK3 PIK3CG PSMC6 PSME2 SKP1 TNFSF4
Column: Data_Sheet_1.xlsx-S6-Unnamed_771
Caption: = 125 and GSE57495 (n = 63), were utilized as the external validation cohorts (**Supplementary Table S1**)  Click here for additional data file

Genes (7): CCR2 COLEC11 PIK3R1 PSMD1 PTAFR RHOA SLC26A6
Column: Data_Sheet_1.xlsx-S6-Unnamed_772
Caption: = 125 and GSE57495 (n = 63), were utilized as the external validation cohorts (**Supplementary Table S1**)  Click here for additional data file

Genes (5): PIK3R2 PSMD2 PVRIG SKP2 THEMIS
Column: Data_Sheet_1.xlsx-S6-Unnamed_773
Caption: = 125 and GSE57495 (n = 63), were utilized as the external validation cohorts (**Supplementary Table S1**)  Click here for additional data file

Genes (7): DHX58 GPR15LG PKM PSMD3 S100A14 SLAMF1 TYR
Column: Data_Sheet_1.xlsx-S6-Unnamed_774
Caption: = 125 and GSE57495 (n = 63), were utilized as the external validation cohorts (**Supplementary Table S1**)  Click here for additional data file

Genes (6): CLEC12B NCF1 PKP1 PSMD4 TNIP2 TYRO3
Column: Data_Sheet_1.xlsx-S6-Unnamed_775
Caption: = 125 and GSE57495 (n = 63), were utilized as the external validation cohorts (**Supplementary Table S1**)  Click here for additional data file

Genes (5): ACOD1 BAG6 FERRY3 PLA2G1B SFTPA1
Column: Data_Sheet_1.xlsx-S6-Unnamed_776
Caption: = 125 and GSE57495 (n = 63), were utilized as the external validation cohorts (**Supplementary Table S1**)  Click here for additional data file

Genes (6): BLOC1S3 PLAU PSMD5 SLC11A1 TYROBP ULBP3
Column: Data_Sheet_1.xlsx-S6-Unnamed_777
Caption: = 125 and GSE57495 (n = 63), were utilized as the external validation cohorts (**Supplementary Table S1**)  Click here for additional data file

Genes (7): HES5 NLRX1 PGLYRP4 PLAUR PTK2 SLPI UNG
Column: Data_Sheet_1.xlsx-S6-Unnamed_778
Caption: = 125 and GSE57495 (n = 63), were utilized as the external validation cohorts (**Supplementary Table S1**)  Click here for additional data file

Genes (7): CAMK1D CHID1 LAG3 MAVS PLCG1 VAV1 VTCN1
Column: Data_Sheet_1.xlsx-S6-Unnamed_779
Caption: = 125 and GSE57495 (n = 63), were utilized as the external validation cohorts (**Supplementary Table S1**)  Click here for additional data file

Genes (7): BTNL8 CD177 LAIR1 PLCG2 POLR3D VCAM1 WDFY1
Column: Data_Sheet_1.xlsx-S6-Unnamed_780
Caption: = 125 and GSE57495 (n = 63), were utilized as the external validation cohorts (**Supplementary Table S1**)  Click here for additional data file

Genes (7): ATAD5 COL20A1 LAIR2 PLD1 PSMD7 SNCA VEGFA
Column: Data_Sheet_1.xlsx-S6-Unnamed_781
Caption: = 125 and GSE57495 (n = 63), were utilized as the external validation cohorts (**Supplementary Table S1**)  Click here for additional data file

Genes (7): LAMP1 NSD2 PLD2 PSMD8 PTPN1 SP100 TNIP3
Column: Data_Sheet_1.xlsx-S6-Unnamed_782
Caption: = 125 and GSE57495 (n = 63), were utilized as the external validation cohorts (**Supplementary Table S1**)  Click here for additional data file

Genes (7): ATP6V0A1 LBP NR4A3 PTPN2 RTN4 SRC WNT1
Column: Data_Sheet_1.xlsx-S6-Unnamed_783
Caption: = 125 and GSE57495 (n = 63), were utilized as the external validation cohorts (**Supplementary Table S1**)  Click here for additional data file

Genes (7): LCK PLSCR1 PSMD9 PTPN6 SRPK1 WNT5A ZC3H12A
Column: Data_Sheet_1.xlsx-S6-Unnamed_784
Caption: = 125 and GSE57495 (n = 63), were utilized as the external validation cohorts (**Supplementary Table S1**)  Click here for additional data file

Genes (7): ALPK1 LCP2 PMAIP1 PSMD10 PTPN11 SRPK2 WNT10B
Column: Data_Sheet_1.xlsx-S6-Unnamed_785
Caption: = 125 and GSE57495 (n = 63), were utilized as the external validation cohorts (**Supplementary Table S1**)  Click here for additional data file

Genes (7): MUC21 PELI1 PML SLAMF7 TRIM21 ULBP2 WNT2B
Column: Data_Sheet_1.xlsx-S6-Unnamed_786
Caption: = 125 and GSE57495 (n = 63), were utilized as the external validation cohorts (**Supplementary Table S1**)  Click here for additional data file

Genes (7): ATP7A LDLR PSMD11 STAR ULBP1 XBP1 ZP4
Column: Data_Sheet_1.xlsx-S6-Unnamed_787
Caption: = 125 and GSE57495 (n = 63), were utilized as the external validation cohorts (**Supplementary Table S1**)  Click here for additional data file

Genes (7): CD276 GPR84 LEP PTPRC STAT1 XRCC5 ZMIZ1
Column: Data_Sheet_1.xlsx-S6-Unnamed_788
Caption: = 125 and GSE57495 (n = 63), were utilized as the external validation cohorts (**Supplementary Table S1**)  Click here for additional data file

Genes (7): IL20RB LGALS1 PSMD12 PTPRJ STAT2 ZAP70 ZBP1
Column: Data_Sheet_1.xlsx-S6-Unnamed_789
Caption: = 125 and GSE57495 (n = 63), were utilized as the external validation cohorts (**Supplementary Table S1**)  Click here for additional data file

Genes (7): COLEC12 LGALS3 PTPRS SLC39A10 STAT5B TRIM34 ZFP36
Column: Data_Sheet_1.xlsx-S6-Unnamed_790
Caption: = 125 and GSE57495 (n = 63), were utilized as the external validation cohorts (**Supplementary Table S1**)  Click here for additional data file

Genes (7): BAX CFHR5 LGALS9 PSMD13 RAB4B STX4 ZNF16
Column: Data_Sheet_1.xlsx-S6-Unnamed_791
Caption: = 125 and GSE57495 (n = 63), were utilized as the external validation cohorts (**Supplementary Table S1**)  Click here for additional data file

Genes (7): BAD CA2 LIF PVR RAB24 STXBP1 UNC93B1
Column: Data_Sheet_1.xlsx-S6-Unnamed_792
Caption: = 125 and GSE57495 (n = 63), were utilized as the external validation cohorts (**Supplementary Table S1**)  Click here for additional data file

Genes (7): LIMK1 NECTIN2 PSME1 STXBP2 TLR10 TLR9 ZBTB16
Column: Data_Sheet_1.xlsx-S6-Unnamed_793
Caption: = 125 and GSE57495 (n = 63), were utilized as the external validation cohorts (**Supplementary Table S1**)  Click here for additional data file

Genes (7): CACNA1C MYO18A NLRC4 PARP9 PSME2 SASH3 STXBP3
Column: Data_Sheet_1.xlsx-S6-Unnamed_794
Caption: = 125 and GSE57495 (n = 63), were utilized as the external validation cohorts (**Supplementary Table S1**)  Click here for additional data file

Genes (7): BST2 CACTIN FZD5 ITCH LMO1 PTAFR TOLLIP
Column: Data_Sheet_1.xlsx-S6-Unnamed_795
Caption: = 125 and GSE57495 (n = 63), were utilized as the external validation cohorts (**Supplementary Table S1**)  Click here for additional data file

Genes (6): LMO2 NKAP PLA2G6 RAC1 RNF216 VAMP7
Column: Data_Sheet_1.xlsx-S6-Unnamed_796
Caption: = 125 and GSE57495 (n = 63), were utilized as the external validation cohorts (**Supplementary Table S1**)  Click here for additional data file

Genes (7): CASP8 CDC73 LOX RAC2 RHOF S100A14 XCL2
Column: Data_Sheet_1.xlsx-S6-Unnamed_797
Caption: = 125 and GSE57495 (n = 63), were utilized as the external validation cohorts (**Supplementary Table S1**)  Click here for additional data file

Genes (6): EXOSC4 LTA PRAM1 RAF1 ROGDI SYK
Column: Data_Sheet_1.xlsx-S6-Unnamed_798
Caption: = 125 and GSE57495 (n = 63), were utilized as the external validation cohorts (**Supplementary Table S1**)  Click here for additional data file

Genes (6): APBB1IP ARNT LRRK1 MAP3K7 NLRC5 RAP1A
Column: Data_Sheet_1.xlsx-S6-Unnamed_799
Caption: = 125 and GSE57495 (n = 63), were utilized as the external validation cohorts (**Supplementary Table S1**)  Click here for additional data file

Genes (6): BTK DNAI4 IL21 LTF POU2F2 STX7
Column: Data_Sheet_1.xlsx-S6-Unnamed_800
Caption: = 125 and GSE57495 (n = 63), were utilized as the external validation cohorts (**Supplementary Table S1**)  Click here for additional data file

Genes (6): LYN NHEJ1 PTK2 RARA SHLD2 SLA2
Column: Data_Sheet_1.xlsx-S6-Unnamed_801
Caption: = 125 and GSE57495 (n = 63), were utilized as the external validation cohorts (**Supplementary Table S1**)  Click here for additional data file

Genes (6): ATAD5 CARD11 DDIT4 MAVS PLEKHA1 SH2D1A
Column: Data_Sheet_1.xlsx-S6-Unnamed_802
Caption: = 125 and GSE57495 (n = 63), were utilized as the external validation cohorts (**Supplementary Table S1**)  Click here for additional data file

Genes (5): BCL2 CUL1 KAT6A RC3H2 WDFY1
Column: Data_Sheet_1.xlsx-S6-Unnamed_803
Caption: = 125 and GSE57495 (n = 63), were utilized as the external validation cohorts (**Supplementary Table S1**)  Click here for additional data file

Genes (5): COL20A1 NFKBID NR4A3 PPBP RELA
Column: Data_Sheet_1.xlsx-S6-Unnamed_804
Caption: = 125 and GSE57495 (n = 63), were utilized as the external validation cohorts (**Supplementary Table S1**)  Click here for additional data file

Genes (5): CTSA GPAM RELB SEMA7A ZC3H12A
Column: Data_Sheet_1.xlsx-S6-Unnamed_805
Caption: = 125 and GSE57495 (n = 63), were utilized as the external validation cohorts (**Supplementary Table S1**)  Click here for additional data file

Genes (5): CTC1 HAVCR2 PTPN2 TRIM27 TRIM44
Column: Data_Sheet_1.xlsx-S6-Unnamed_806
Caption: = 125 and GSE57495 (n = 63), were utilized as the external validation cohorts (**Supplementary Table S1**)  Click here for additional data file

Genes (6): ACTB CRIPTO IKBKG PPIA PTPN6 SKIC8
Column: Data_Sheet_1.xlsx-S6-Unnamed_807
Caption: = 125 and GSE57495 (n = 63), were utilized as the external validation cohorts (**Supplementary Table S1**)  Click here for additional data file

Genes (6): FAM3A MPIG6B PTPN11 TGFB1 TRIM5 TRPM4
Column: Data_Sheet_1.xlsx-S6-Unnamed_808
Caption: = 125 and GSE57495 (n = 63), were utilized as the external validation cohorts (**Supplementary Table S1**)  Click here for additional data file

Genes (6): BCL6 C1QBP CMTM6 PRR7 ZCCHC3 ZP4
Column: Data_Sheet_1.xlsx-S6-Unnamed_809
Caption: = 125 and GSE57495 (n = 63), were utilized as the external validation cohorts (**Supplementary Table S1**)  Click here for additional data file

Genes (6): FCN3 MFAP5 PTPRC RNASEL RNF125 TLR1
Column: Data_Sheet_1.xlsx-S6-Unnamed_810
Caption: = 125 and GSE57495 (n = 63), were utilized as the external validation cohorts (**Supplementary Table S1**)  Click here for additional data file

Genes (6): ABCE1 CAV1 NDFIP1 PPM1B PTPRJ TLR2
Column: Data_Sheet_1.xlsx-S6-Unnamed_811
Caption: = 125 and GSE57495 (n = 63), were utilized as the external validation cohorts (**Supplementary Table S1**)  Click here for additional data file

Genes (6): ACP3 BCR KMT2D PTPRS RUNX1 TLR3
Column: Data_Sheet_1.xlsx-S6-Unnamed_812
Caption: = 125 and GSE57495 (n = 63), were utilized as the external validation cohorts (**Supplementary Table S1**)  Click here for additional data file

Genes (6): BAX GPR68 LAMTOR1 RPS3 SKAP1 TLR4
Column: Data_Sheet_1.xlsx-S6-Unnamed_813
Caption: = 125 and GSE57495 (n = 63), were utilized as the external validation cohorts (**Supplementary Table S1**)  Click here for additional data file

Genes (6): ACTG1 CAMK4 CBFB PVR RPS6KA3 SUSD4
Column: Data_Sheet_1.xlsx-S6-Unnamed_814
Caption: = 125 and GSE57495 (n = 63), were utilized as the external validation cohorts (**Supplementary Table S1**)  Click here for additional data file

Genes (6): DCSTAMP NECTIN2 RIF1 RPS19 SERPING1 VAMP8
Column: Data_Sheet_1.xlsx-S6-Unnamed_815
Caption: = 125 and GSE57495 (n = 63), were utilized as the external validation cohorts (**Supplementary Table S1**)  Click here for additional data file

Genes (6): APPL2 H4C9 MARCO NLRC4 RPS27A TLR5
Column: Data_Sheet_1.xlsx-S6-Unnamed_816
Caption: = 125 and GSE57495 (n = 63), were utilized as the external validation cohorts (**Supplementary Table S1**)  Click here for additional data file

Genes (6): CACTIN PGM2 PICALM S100A1 SNX4 TSPAN6
Column: Data_Sheet_1.xlsx-S6-Unnamed_817
Caption: = 125 and GSE57495 (n = 63), were utilized as the external validation cohorts (**Supplementary Table S1**)  Click here for additional data file

Genes (6): C1QA CPPED1 EOMES RIPK1 S100A8 SELENOK
Column: Data_Sheet_1.xlsx-S6-Unnamed_818
Caption: = 125 and GSE57495 (n = 63), were utilized as the external validation cohorts (**Supplementary Table S1**)  Click here for additional data file

Genes (6): FZD7 PPP3CB RAC1 S100A9 TNFAIP3 TNFSF13
Column: Data_Sheet_1.xlsx-S6-Unnamed_819
Caption: = 125 and GSE57495 (n = 63), were utilized as the external validation cohorts (**Supplementary Table S1**)  Click here for additional data file

Genes (6): ABCF3 C1QB CFB FZD8 RAC2 TNFRSF14
Column: Data_Sheet_1.xlsx-S6-Unnamed_820
Caption: = 125 and GSE57495 (n = 63), were utilized as the external validation cohorts (**Supplementary Table S1**)  Click here for additional data file

Genes (6): C1QC FZD9 RAF1 RIPK2 SERPINB4 SHFL
Column: Data_Sheet_1.xlsx-S6-Unnamed_821
Caption: = 125 and GSE57495 (n = 63), were utilized as the external validation cohorts (**Supplementary Table S1**)  Click here for additional data file

Genes (6): C1R CEACAM1 FADD H3C1 PI4K2A RAG1
Column: Data_Sheet_1.xlsx-S6-Unnamed_822
Caption: = 125 and GSE57495 (n = 63), were utilized as the external validation cohorts (**Supplementary Table S1**)  Click here for additional data file

Genes (6): C1S CCL5 H3C4 NCBP3 RAP1A RIOK3
Column: Data_Sheet_1.xlsx-S6-Unnamed_823
Caption: = 125 and GSE57495 (n = 63), were utilized as the external validation cohorts (**Supplementary Table S1**)  Click here for additional data file

Genes (6): C2 CCL19 H3C3 IL18RAP IL21 PRCP
Column: Data_Sheet_1.xlsx-S6-Unnamed_824
Caption: = 125 and GSE57495 (n = 63), were utilized as the external validation cohorts (**Supplementary Table S1**)  Click here for additional data file

Genes (6): C3 H3C6 IL18R1 PRF1 RARA XCL1
Column: Data_Sheet_1.xlsx-S6-Unnamed_825
Caption: = 125 and GSE57495 (n = 63), were utilized as the external validation cohorts (**Supplementary Table S1**)  Click here for additional data file

Genes (6): EIF2B4 GPATCH3 H3C11 HSP90B1 PRG2 RARRES2
Column: Data_Sheet_1.xlsx-S6-Unnamed_826
Caption: = 125 and GSE57495 (n = 63), were utilized as the external validation cohorts (**Supplementary Table S1**)  Click here for additional data file

Genes (7): DDX60 EIF2B3 ELMO2 H3C8 RB1 SMAD3 TRAF3
Column: Data_Sheet_1.xlsx-S6-Unnamed_827
Caption: = 125 and GSE57495 (n = 63), were utilized as the external validation cohorts (**Supplementary Table S1**)  Click here for additional data file

Genes (7): ARRB2 DOCK10 EIF2B2 H3C12 PLEKHA1 SEC14L1 TRAF6
Column: Data_Sheet_1.xlsx-S6-Unnamed_828
Caption: = 125 and GSE57495 (n = 63), were utilized as the external validation cohorts (**Supplementary Table S1**)  Click here for additional data file

Genes (7): BLK C4A EIF2B5 H3C10 NPLOC4 SMAD7 TRPV4
Column: Data_Sheet_1.xlsx-S6-Unnamed_829
Caption: = 125 and GSE57495 (n = 63), were utilized as the external validation cohorts (**Supplementary Table S1**)  Click here for additional data file

Genes (7): BCL10 C4B H3C2 MBL2 MYO1G POLR3B RBP4
Column: Data_Sheet_1.xlsx-S6-Unnamed_830
Caption: = 125 and GSE57495 (n = 63), were utilized as the external validation cohorts (**Supplementary Table S1**)  Click here for additional data file

Genes (7): BCL2 C4BPA CD46 H4C1 POLR3E RAB29 SELL
Column: Data_Sheet_1.xlsx-S6-Unnamed_831
Caption: = 125 and GSE57495 (n = 63), were utilized as the external validation cohorts (**Supplementary Table S1**)  Click here for additional data file

Genes (7): BTRC C4BPB CASP3 CDC50A MEF2C RELA SAMSN1
Column: Data_Sheet_1.xlsx-S6-Unnamed_832
Caption: = 125 and GSE57495 (n = 63), were utilized as the external validation cohorts (**Supplementary Table S1**)  Click here for additional data file

Genes (7): C5 EXOC1 H4C4 MEIS1 NOD2 RELB WASL
Column: Data_Sheet_1.xlsx-S6-Unnamed_833
Caption: = 125 and GSE57495 (n = 63), were utilized as the external validation cohorts (**Supplementary Table S1**)  Click here for additional data file

Genes (7): ACTB H4C6 IFIH1 KLHL6 MEIS2 MUC5B PRKCD
Column: Data_Sheet_1.xlsx-S6-Unnamed_834
Caption: = 125 and GSE57495 (n = 63), were utilized as the external validation cohorts (**Supplementary Table S1**)  Click here for additional data file

Genes (7): BCL6 DEFA1B H4C12 MAP2K4 MAP3K1 PRKCE TRIM15
Column: Data_Sheet_1.xlsx-S6-Unnamed_835
Caption: = 125 and GSE57495 (n = 63), were utilized as the external validation cohorts (**Supplementary Table S1**)  Click here for additional data file

Genes (7): C6 CAND1 CARD9 H4C11 KITLG PGLYRP1 SMAP1
Column: Data_Sheet_1.xlsx-S6-Unnamed_836
Caption: = 125 and GSE57495 (n = 63), were utilized as the external validation cohorts (**Supplementary Table S1**)  Click here for additional data file

Genes (7): BRK1 CD99 H4C3 OTULIN RPS3 SFPQ SFTPA2
Column: Data_Sheet_1.xlsx-S6-Unnamed_837
Caption: = 125 and GSE57495 (n = 63), were utilized as the external validation cohorts (**Supplementary Table S1**)  Click here for additional data file

Genes (7): H4C8 IL33 ITFG2 MICB NFKBIZ RPS6KA3 TXK
Column: Data_Sheet_1.xlsx-S6-Unnamed_838
Caption: = 125 and GSE57495 (n = 63), were utilized as the external validation cohorts (**Supplementary Table S1**)  Click here for additional data file

Genes (6): CD1A H4C2 MIF PKN1 RPS19 TYK2
Column: Data_Sheet_1.xlsx-S6-Unnamed_839
Caption: = 125 and GSE57495 (n = 63), were utilized as the external validation cohorts (**Supplementary Table S1**)  Click here for additional data file

Genes (7): ACTR10 BDKRB1 C7 CD1B H4C5 MITF SFTPD
Column: Data_Sheet_1.xlsx-S6-Unnamed_840
Caption: = 125 and GSE57495 (n = 63), were utilized as the external validation cohorts (**Supplementary Table S1**)  Click here for additional data file

Genes (7): CD1C H4C13 MLH1 PRKCZ RPS27A TYRO3 WIPF3
Column: Data_Sheet_1.xlsx-S6-Unnamed_841
Caption: = 125 and GSE57495 (n = 63), were utilized as the external validation cohorts (**Supplementary Table S1**)  Click here for additional data file

Genes (7): ACOD1 CD1D CLEC7A H4C14 KMT2A KMT2E S100A1
Column: Data_Sheet_1.xlsx-S6-Unnamed_842
Caption: = 125 and GSE57495 (n = 63), were utilized as the external validation cohorts (**Supplementary Table S1**)  Click here for additional data file

Genes (7): CD1E JAM3 MMP8 PRKDC S100A7 SHC1 TYROBP
Column: Data_Sheet_1.xlsx-S6-Unnamed_843
Caption: = 125 and GSE57495 (n = 63), were utilized as the external validation cohorts (**Supplementary Table S1**)  Click here for additional data file

Genes (7): C8A CD3D ITCH MAPK1 MMP12 S100A8 SKP1
Column: Data_Sheet_1.xlsx-S6-Unnamed_844
Caption: = 125 and GSE57495 (n = 63), were utilized as the external validation cohorts (**Supplementary Table S1**)  Click here for additional data file

Genes (7): MAD1L1 MAPK3 MMP14 RSAD2 S100A9 UBA52 WNK1
Column: Data_Sheet_1.xlsx-S6-Unnamed_845
Caption: = 125 and GSE57495 (n = 63), were utilized as the external validation cohorts (**Supplementary Table S1**)  Click here for additional data file

Genes (7): CD3E CFB EIF2AK2 MIXL1 MNDA SFTPA1 UBB
Column: Data_Sheet_1.xlsx-S6-Unnamed_846
Caption: = 125 and GSE57495 (n = 63), were utilized as the external validation cohorts (**Supplementary Table S1**)  Click here for additional data file

Genes (7): CASP8 CD3G CEACAM1 DNAJC3 MOG SLC11A1 UBC
Column: Data_Sheet_1.xlsx-S6-Unnamed_847
Caption: = 125 and GSE57495 (n = 63), were utilized as the external validation cohorts (**Supplementary Table S1**)  Click here for additional data file

Genes (7): BMX C8B CCL1 CRTAM DDX21 MOV10 SLC7A6OS
Column: Data_Sheet_1.xlsx-S6-Unnamed_848
Caption: = 125 and GSE57495 (n = 63), were utilized as the external validation cohorts (**Supplementary Table S1**)  Click here for additional data file

Genes (7): CCL2 CD200 CD247 KAT8 POLR3D PROS1 UBE2D1
Column: Data_Sheet_1.xlsx-S6-Unnamed_849
Caption: = 125 and GSE57495 (n = 63), were utilized as the external validation cohorts (**Supplementary Table S1**)  Click here for additional data file

Genes (7): CASP9 CCL3 CD4 MPL PRSS2 SOS1 UBE2D2
Column: Data_Sheet_1.xlsx-S6-Unnamed_850
Caption: = 125 and GSE57495 (n = 63), were utilized as the external validation cohorts (**Supplementary Table S1**)  Click here for additional data file

Genes (7): CCL4 MPP1 PRSS3 PRXL2A RPS6KA5 SRC UBE2D3
Column: Data_Sheet_1.xlsx-S6-Unnamed_851
Caption: = 125 and GSE57495 (n = 63), were utilized as the external validation cohorts (**Supplementary Table S1**)  Click here for additional data file

Genes (7): BRAF C8G CARD11 CCL5 EIF2AK4 MASP1 MFHAS1
Column: Data_Sheet_1.xlsx-S6-Unnamed_852
Caption: = 125 and GSE57495 (n = 63), were utilized as the external validation cohorts (**Supplementary Table S1**)  Click here for additional data file

Genes (7): CCL7 DYRK3 KLK7 MAPKAPK2 RHEX STAT1 UBE2N
Column: Data_Sheet_1.xlsx-S6-Unnamed_853
Caption: = 125 and GSE57495 (n = 63), were utilized as the external validation cohorts (**Supplementary Table S1**)  Click here for additional data file

Genes (7): CCL8 HTRA1 L3MBTL3 NRARP STAT5B TIFA UBE2V1
Column: Data_Sheet_1.xlsx-S6-Unnamed_854
Caption: = 125 and GSE57495 (n = 63), were utilized as the external validation cohorts (**Supplementary Table S1**)  Click here for additional data file

Genes (7): BPIFB1 CCL19 CUL4A PRTN3 STAT6 SUMO1 TARM1
Column: Data_Sheet_1.xlsx-S6-Unnamed_855
Caption: = 125 and GSE57495 (n = 63), were utilized as the external validation cohorts (**Supplementary Table S1**)  Click here for additional data file

Genes (7): AZU1 C9 CCL20 CD14 JAGN1 MSH2 STK11
Column: Data_Sheet_1.xlsx-S6-Unnamed_856
Caption: = 125 and GSE57495 (n = 63), were utilized as the external validation cohorts (**Supplementary Table S1**)  Click here for additional data file

Genes (7): CCL21 CD19 MSN PSAP STX4 UFD1 ZC3H8
Column: Data_Sheet_1.xlsx-S6-Unnamed_857
Caption: = 125 and GSE57495 (n = 63), were utilized as the external validation cohorts (**Supplementary Table S1**)  Click here for additional data file

Genes (7): CCL24 CD22 FOXN1 MST1 NR1H2 PSEN1 STXBP1
Column: Data_Sheet_1.xlsx-S6-Unnamed_858
Caption: = 125 and GSE57495 (n = 63), were utilized as the external validation cohorts (**Supplementary Table S1**)  Click here for additional data file

Genes (7): CLEC6A KIRREL3 MUC1 STXBP2 SUCNR1 VAV1 XCL1
Column: Data_Sheet_1.xlsx-S6-Unnamed_859
Caption: = 125 and GSE57495 (n = 63), were utilized as the external validation cohorts (**Supplementary Table S1**)  Click here for additional data file

Genes (7): B2M CD28 CXCL12 DPY30 MUC2 SUPT6H VCAM1
Column: Data_Sheet_1.xlsx-S6-Unnamed_860
Caption: = 125 and GSE57495 (n = 63), were utilized as the external validation cohorts (**Supplementary Table S1**)  Click here for additional data file

Genes (7): BST2 GPATCH3 GRAP2 LOXL3 MUC3A RETN VIM
Column: Data_Sheet_1.xlsx-S6-Unnamed_861
Caption: = 125 and GSE57495 (n = 63), were utilized as the external validation cohorts (**Supplementary Table S1**)  Click here for additional data file

Genes (7): ELMO2 MUC16 MUC4 POFUT3 VAMP7 WAS ZC3HAV1
Column: Data_Sheet_1.xlsx-S6-Unnamed_862
Caption: = 125 and GSE57495 (n = 63), were utilized as the external validation cohorts (**Supplementary Table S1**)  Click here for additional data file

Genes (7): LPXN MUC5AC NFKBID PSMA2 SYK WNT5A ZNF335
Column: Data_Sheet_1.xlsx-S6-Unnamed_863
Caption: = 125 and GSE57495 (n = 63), were utilized as the external validation cohorts (**Supplementary Table S1**)  Click here for additional data file

Genes (7): CD80 GPSM3 HAVCR2 IFNK MAP3K7 MUC6 XRCC5
Column: Data_Sheet_1.xlsx-S6-Unnamed_864
Caption: = 125 and GSE57495 (n = 63), were utilized as the external validation cohorts (**Supplementary Table S1**)  Click here for additional data file

Genes (7): BTK CD86 MUC7 SEC14L1 SLAMF8 TRIM25 UBASH3B
Column: Data_Sheet_1.xlsx-S6-Unnamed_865
Caption: = 125 and GSE57495 (n = 63), were utilized as the external validation cohorts (**Supplementary Table S1**)  Click here for additional data file

Genes (7): AIM2 BLK BTN1A1 KCNAB2 MYB PSMA5 TRIM26
Column: Data_Sheet_1.xlsx-S6-Unnamed_866
Caption: = 125 and GSE57495 (n = 63), were utilized as the external validation cohorts (**Supplementary Table S1**)  Click here for additional data file

Genes (7): IL27RA KCMF1 LMO4 MYC MYO1G TEC ZYX
Column: Data_Sheet_1.xlsx-S6-Unnamed_867
Caption: = 125 and GSE57495 (n = 63), were utilized as the external validation cohorts (**Supplementary Table S1**)  Click here for additional data file

Genes (7): LRP8 MYD88 PSMB1 SELP STON2 TFRC THEMIS2
Column: Data_Sheet_1.xlsx-S6-Unnamed_868
Caption: = 125 and GSE57495 (n = 63), were utilized as the external validation cohorts (**Supplementary Table S1**)  Click here for additional data file

Genes (7): BLM CD36 MAPKAPK3 MYH2 PIR TCIM TGFB1
Column: Data_Sheet_1.xlsx-S6-Unnamed_869
Caption: = 125 and GSE57495 (n = 63), were utilized as the external validation cohorts (**Supplementary Table S1**)  Click here for additional data file

Genes (7): AP3B1 COLEC11 CRLF2 EXOSC5 MYO1C PSMF1 TGFB2
Column: Data_Sheet_1.xlsx-S6-Unnamed_870
Caption: = 125 and GSE57495 (n = 63), were utilized as the external validation cohorts (**Supplementary Table S1**)  Click here for additional data file

Genes (7): CD38 DHX58 DUSP22 MYO10 SCIN TGFB3 VSIR
Column: Data_Sheet_1.xlsx-S6-Unnamed_871
Caption: = 125 and GSE57495 (n = 63), were utilized as the external validation cohorts (**Supplementary Table S1**)  Click here for additional data file

Genes (7): BCAR1 NBL1 NOD2 PSMB7 THOC5 THY1 TNIP2
Column: Data_Sheet_1.xlsx-S6-Unnamed_872
Caption: = 125 and GSE57495 (n = 63), were utilized as the external validation cohorts (**Supplementary Table S1**)  Click here for additional data file

Genes (7): C1QBP CYBC1 IFIH1 LY6D NCK1 NIT2 NR1D1
Column: Data_Sheet_1.xlsx-S6-Unnamed_873
Caption: = 125 and GSE57495 (n = 63), were utilized as the external validation cohorts (**Supplementary Table S1**)  Click here for additional data file

Genes (7): ATM CARD9 CD40 ICAM5 PSMC2 RUNX2 ULBP3
Column: Data_Sheet_1.xlsx-S6-Unnamed_874
Caption: = 125 and GSE57495 (n = 63), were utilized as the external validation cohorts (**Supplementary Table S1**)  Click here for additional data file

Genes (7): CD47 MUL1 NF1 PSMC3 SFPQ TLR1 TNFSF11
Column: Data_Sheet_1.xlsx-S6-Unnamed_875
Caption: = 125 and GSE57495 (n = 63), were utilized as the external validation cohorts (**Supplementary Table S1**)  Click here for additional data file

Paper: PMC7545319 (part 9 of 10)
